Gene lists read by software from the paper's tables and supplementary files (Rummagene). Names were converted to human gene symbols, whatever the organism studied; row order is not kept.

Genes (31): GNAS, FAM90A1, ING2, ENC1, MSH2, STAT3, RHBDD3, PRDM2, CABLES1, PRKAR1A, USP48, PTTG1, VHL, FGFR2, CDKN2A, RASSF1, SFRP2, IGSF1, MEN1, SLC20A1, POMC, BRAF, CDKN1B, MLH1, THBS1, HDAC2, CDH23, GPR101, USP8, AIP, LGALS3
Column: fendo-11-596554.nxml--Gene_symbol
Caption: all involved in cAMP-associated pathways, are key for somatotroph tumorigenesis ( Figure 1 , **Table 1**)  Genes affected in different pituitary tumors via genetic mutation or DNA methylationMEN1CDKN1BPRKAR1AGPR101SDHxVHLDICERMLH1MSH2AIPGNASPTTG1STAT3CDH23IGSF1SLC20A1PRDM2SSTRs and DRDsGADD45γLGALS3RASSF1AUSP8USP48BRAFUSP90HDAC2CABLES1SFRP2POMCFGFR2PTAGTSP-1CASP-8C5orf66-AS1IL-6R, JAK2, STAT3, p-STAT3, and MMP9PI3KCDKN2AENC1MEG3ING2FAM90A1

Paper: PMC7870789
